Gene lists read by software from the paper's tables and supplementary files (Rummagene). Names were converted to human gene symbols, whatever the organism studied; row order is not kept.

Genes (10): APOBEC3B, APOBEC3F, APOBEC1, APOBEC3C, APOBEC3H, APOBEC4, APOBEC2, APOBEC3G, AICDA, APOBEC3D
Column: fonc-12-996115.nxml--Gene
Caption: all of which play a key role in the biological processes of cells ( **Table 1**)  Genomic structure, function and sequence specificity of APOBE3C family (1, 15) (Partial data source: genecard)AIDAPOBEC1APOBEC2APOBEC3BAPOBEC3CAPOBEC3DAPOBEC3FAPOBEC3GAPOBEC3HAPOBEC4

Paper: PMC9530283
